Paper: PMC4609108
Gene lists read by software from the paper's tables and supplementary files (Rummagene). Names were converted to human gene symbols, whatever the organism studied; row order is not kept.

Column: 12859_2015_750_MOESM5_ESM.xls-HBR-Sample_HBR; 12859_2015_750_MOESM5_ESM.xls-UHR-Supplementary_Table_S1_The_list_of_the_740_qRT-PCR_validated_genes_in_MAQC_dataset_which_are_used_for_the_validation_of_gene_expression_calculation; 12859_2015_750_MOESM5_ESM.xls-UHR_PE-Sample_UHR_paired-end
Genes (732): ABCA1, ABCA2, ABCB1, ABCB11, ABCC1, ABCC11, ABCC2, ABCC4, ABCC5, ABCC6, ABCC8, ABCD1, ABCD3, ABCG2, ABCG5, ABHD10, ACADM, ACADS, ACADVL, ACAT1, ACO1, ACTL6B, ACTN2, ADA, ADAMTSL1, ADAT1, ADCY8, ADCYAP1, ADGRG2, ADIPOR2, ADM, ADORA2B, ADPRH, AFDN, AFP, AGPAT4, AGPAT5, AHSG, AICDA, ALDH4A1, ALG9, ALOX12B, ALOX15, ALPI, AMBP, AMD1, AMT, ANGPT2, ANGPTL7, ANKRD2, ANXA1, ANXA13, ANXA5, AOX1, AP1S1, AP4B1, APC, APH1A, APOB, APOBEC3G, APOF, APOH, ARF5, ARFGEF1, ARHGDIB, ASB4, ASPA, ASPSCR1, ASRGL1, ATF6, ATG9A, ATM, ATP1A2, ATP1B2, ATP6AP1, ATP6V1B1, B2M, BACH2, BAG1, BAG4, BAIAP2, BARD1, BCL2A1, BECN1, BET1L, BHMT2, BIRC2, BIRC5, BLM, BPHL, BRCA2, BRPF1, BTD, BTNL2, BYSL, C3orf18, C4BPB, CA10, CACNA2D2, CACNA2D3, CAD, CALB1, CAP1, CARD14, CASP5, CASZ1, CBLIF, CCDC15, CCL20, CCN1, CCNB2, CCNL2, CCR3, CCR7, CCS, CD180, CD300LG, CD3D, CD3E, CD58, CD68, CD80, CD81, CD86, CDA, CDCP1, CDH1, CDH19, CDK4, CDK5, CDK5R1, CDK8, CDK9, CDKN1A, CEACAM5, CELSR1, CENPA, CENPF, CFLAR, CHAD, CHCHD2, CHEK1, CHGA, CHGB, CHMP2B, CHRNA4, CHRNG, CHST1, CIRBP, CKAP2, CLCA4, CLCC1, CLCN5, CLEC3B, CNIH1, COASY, COG2, COL1A1, COMMD3, COX15, COX7A1, CP, CPA1, CPB1, CRELD1, CRISP3, CRLF3, CRP, CSF1R, CSK, CSNK2A2, CTNNB1, CUEDC2, CUL4A, CX3CL1, CXCL8, CYP1A1, CYP1B1, CYP2B6, CYP2C9, CYP2D6, CYP2F1, CYP2J2, CYP3A4, CYP3A5, CYP3A7, CYP46A1, CYP4A11, DAB1, DAD1, DAP, DAPK3, DCC, DCD, DCT, DCXR, DDX41, DFFA, DGKG, DHDH, DHX15, DLG4, DMXL1, DNAJB1, DNAJB9, DNAJC4, DNAJC7, DNMT1, DPP4, DPPA4, DPYD, DRC9, DTL, DUSP3, DYSF, E2F2, EFL1, EGF, EGFR, EIF2AK2, EIF2AK3, EIF4G2, ELAVL1, ELAVL4, ELK1, ELL3, EML2, ENTPD1, EPB41L4A, EPHA3, EPHA7, EPN1, EPN3, ERBB4, ERCC3, ERCC5, EREG, ERN1, EXOSC10, EYA3, EZH2, F12, F13A1, FAABTP, FABP1, FABP4, FAH, FANCG, FAT2, FBXO22, FBXO39, FER, FGB, FGF22, FGF9, FGR, FKBP11, FKBP5, FLI1, FLT3, FMO5, FOXA1, FOXB1, FOXJ2, FPGT, FSCN1, FSCN3, FURIN, FXYD7, FYCO1, G6PD, GABRA1, GABRA4, GABRA6, GABRP, GALNT6, GDAP1L1, GFAP, GFPT1, GGA1, GGH, GIMAP5, GLB1L, GLI3, GLS2, GNA13, GOLGA5, GPR22, GRIA2, GRM1, GRM3, GSTP1, GTF2A1, GTF3C5, GULP1, GYS1, HABP2, HBEGF, HCFC1, HDAC1, HEY2, HGD, HIF1A, HMGCS2, HOXA5, HOXA7, HOXB8, HRG, HS3ST1, HSD17B2, HTR5A, HTRA1, HUNK, HYDIN, IARS1, IARS2, ICAM1, IFT38, IGF2, IGF2R, IGFBP1, IGFBP2, IGFBP5, IL13, IL17RB, IL18R1, IL1B, IL1R1, IL4R, IL6, INPP5A, INPPL1, IQGAP2, IRF6, IRS1, ITGB1BP2, ITGB7, ITIH2, ITIH3, ITIH4, ITM2B, JAK1, JAK2, JAK3, KALRN, KCNA6, KCNC1, KCNC3, KCNE4, KCNJ3, KCNQ2, KCNS3, KCTD5, KDR, KIF20A, KIF3A, KIF3C, KIF4A, KIT, KLF10, KLHL18, KNG1, KYNU, LDHA, LDLR, LEPROTL1, LGI1, LHX5, LHX6, LIFR, LMBRD1, LMNA, LOXL1, LOXL2, LPL, LRP1, LRRC17, LRRC7, LTA, LUM, LXN, LYPLA2, LZTFL1, MAGEB3, MAP3K14, MAP3K5, MAP3K7CL, MAP3K8, MAPK14, MAPKAP1, MAPKAPK3, MASP2, MCM3, MCM3AP, MDM2, MDM4, MEGF11, MELK, MEPE, MFSD1, MGAM, MGMT, MIF, MLANA, MLNR, MLPH, MMD, MMP13, MMP2, MMP7, MOSPD1, MOSPD3, MPP2, MPP4, MRPL13, MRPL33, MRPL46, MS4A4A, MTRF1, MVK, MX1, MX2, MYB, MYC, MYL11, MYO5A, MYRF, NAP1L3, NAT2, NCK1, NDUFAB1, NDUFS1, NDUFV3, NEDD8, NEIL3, NELL1, NEUROD1, NFKB2, NGFR, NIPSNAP2, NME1, NOL4, NONO, NPC2, NPM3, NQO2, NR1I3, NR2C2, NRGN, NRL, NTRK3, NTS, NUMB, NVL, OASL, OMG, OPTN, OR5V1, P2RY11, P4HB, PABPC4, PADI4, PAICS, PATJ, PAX3, PAX5, PBK, PCLAF, PCNA, PDE1C, PDGFRA, PDIA2, PDIA5, PELI1, PER1, PES1, PEX1, PEX13, PEX14, PFDN1, PGM1, PHF21A, PICALM, PIGB, PIK3C3, PITX1, PKIA, PKP4, PLA2G2A, PLAAT4, PLAU, PLS1, PLXNC1, PMP2, PNLIP, PNMA3, POLB, POLE2, POLI, POLR1B, POLR1D, POLR2G, POMC, POU1F1, POU6F2, PPARA, PPARD, PPARG, PPFIA2, PPIC, PPIF, PPP1CC, PPP2R5B, PPP3CA, PPP6C, PRKCG, PRKRIP1, PRLR, PRPSAP1, PRRX2, PSAP, PSD, PSD4, PSMA5, PSMB10, PSMC4, PSMD7, PTGS2, PTK2, PTPRB, PURG, PUS3, PWP1, PZP, RAB11A, RAB30, RAB38, RAC2, RAD21, RAD51, RAD52, RAPGEFL1, RARA, RB1, RB1CC1, RBM5, RECQL4, REXO5, RHAG, RNF10, ROM1, RORC, RPL3L, RPP30, RPP38, RRAGB, RSAD1, RUFY1, RUNX1T1, RXYLT1, S100A5, S100A8, S100P, SALL4, SCGB2A2, SCN9A, SCP2, SCRG1, SDHA, SEC24D, SELE, SEMA3A, SEMA4G, SEPTIN2, SEPTIN9, SERPINB2, SERPINB5, SERPINB7, SERPINI1, SEZ6L, SFPQ, SGCE, SHC3, SHCBP1, SHH, SIX1, SLC12A2, SLC12A3, SLC13A1, SLC15A2, SLC16A3, SLC16A8, SLC17A1, SLC17A2, SLC1A6, SLC22A4, SLC22A7, SLC25A23, SLC25A4, SLC2A1, SLC2A4, SLC30A5, SLC30A6, SLC38A3, SLC4A1AP, SLC5A2, SLC9A5, SLCO2B1, SNAP23, SNRPD3, SNX4, SOD1, SOX15, SPARCL1, SPATA20, SPDEF, SPOCK3, SPTBN4, SPTBN5, SRD5A1, SRF, SRPK1, SRR, ST18, ST3GAL4, ST8SIA5, STAG3, STARD8, STAT1, STAT4, STAT5A, STAT6, STMN2, STMN4, STOML1, SUCLG1, SUGT1, SURF2, SYNGR1, TAAR2, TAGLN3, TAP1, TBR1, TCF7L1, TCOF1, TDG, TFAP2C, TFE3, TFG, TFRC, TGFA, TGFBI, TGFBR2, TGM1, TGOLN2, THBS1, THRB, THUMPD1, TIAM1, TIE1, TINAGL1, TJP1, TJP2, TK1, TLE4, TLE5, TMC7, TNFAIP1, TNFAIP3, TNFRSF11B, TNFRSF8, TNFRSF9, TNFSF14, TNFSF8, TNNC2, TNNI2, TOE1, TP53, TP73, TPD52, TPK1, TPST2, TRAF1, TRAF2, TRAF4, TRIB2, TRIM17, TRIM21, TRIM36, TRIP13, TROAP, TRPC1, TRPC4, TRPS1, TSPAN31, TTLL3, TUSC2, TYMS, TYR, UBE2B, UBN1, UGCG, UGT2A3, USP28, USP5, VAMP3, VASH1, VCAM1, VIL1, VRK3, VWF, WASHC5, WDR19, WIF1, WNT2, WNT2B, WNT4, WRN, XAB2, ZBTB20, ZKSCAN7, ZKSCAN8, ZMYM1, ZNF101, ZNF140, ZNF146, ZNF331, ZNF358, ZNF548, ZNF557, ZP2, ZSCAN32

Column: 12859_2015_Article_750.nxml--Gene
Caption: qRT-PCR validation to further verify the performance of NLDMseq on gene expression calculation. Table **3**  Comparison results of various methods for SELC dataset on calculated log 2 fold change of gene expressionS100A8S100A9CYP4F2CCL20IL8SCGB3A1SCGB1A1
Genes (7): CCL20, CXCL8, CYP4F2, S100A8, S100A9, SCGB1A1, SCGB3A1

Column: 12859_2015_750_MOESM6_ESM.xls-Sheet1-Spplementary_Table_S2_The_list_of_279_differential_expression_genes_with_high_certainty_in_MAQC_dataset_which_are_used_for_DE_analysis_validation
Genes (277): ABCC1, ABCC2, ABCC6, ABCC8, ABCD3, ABCG5, ACADM, ACTL6B, ACTN2, ADA, ADCYAP1, ADIPOR2, AFDN, ALDH4A1, ALOX12B, AMBP, AMD1, ANGPT2, ANXA1, AP1S1, APOB, ARF5, ARFGEF1, ASPA, ASPSCR1, ATF6, ATP1A2, ATP1B2, ATP6V1B1, BAG1, BAG4, BAIAP2, BCL2A1, BHMT2, BIRC5, BRCA2, BRPF1, CA10, CACNA2D3, CALB1, CCL20, CCN1, CCNB2, CCS, CD3D, CD3E, CD58, CDCP1, CDH1, CDH19, CDK4, CDK5R1, CDK8, CDK9, CDKN1A, CELSR1, CENPF, CHAD, CHEK1, CHGA, CHGB, CHRNA4, CHST1, COG2, COL1A1, COMMD3, COX7A1, CSF1R, CXCL8, CYP2J2, CYP46A1, DAB1, DAP, DAPK3, DCC, DCT, DGKG, DLG4, DNAJB1, DNAJC7, DTL, DYSF, ELAVL4, ELK1, ELL3, EPHA7, ERBB4, ERCC5, EZH2, F13A1, FAABTP, FABP1, FANCG, FAT2, FGF9, FGR, FKBP11, FKBP5, FLT3, FXYD7, GABRA1, GABRA4, GABRA6, GDAP1L1, GFAP, GIMAP5, GLS2, GOLGA5, GRIA2, GRM1, GRM3, HABP2, HDAC1, HGD, HOXA5, HS3ST1, HSD17B2, HTR5A, HYDIN, ICAM1, IGF2, IGFBP1, IGFBP2, IQGAP2, IRF6, ITGB7, ITIH2, ITIH3, JAK3, KALRN, KCNC1, KCNJ3, KCNS3, KIF20A, KIF3A, KIF3C, KIF4A, KIT, KLHL18, KYNU, LDHA, LEPROTL1, LGI1, LHX6, LOXL1, LOXL2, LPL, LRRC17, LRRC7, LUM, MAP3K14, MAP3K8, MAPK14, MCM3, MEGF11, MELK, MGAM, MLPH, MMP2, MPP2, MPP4, MRPL33, MRPL46, MTRF1, MX2, MYB, MYC, MYO5A, NAP1L3, NDUFV3, NEDD8, NELL1, NEUROD1, NIPSNAP2, NOL4, NRGN, NRL, NTRK3, NTS, NUMB, OMG, P4HB, PADI4, PCLAF, PCNA, PDIA5, PEX1, PHF21A, PKIA, PLA2G2A, PLAU, PLXNC1, PMP2, PNMA3, POLE2, PPARD, PPFIA2, PPP3CA, PPP6C, PRKCG, PRKRIP1, PRRX2, PSD, PURG, RAB11A, RAB38, RAC2, RAD51, RAD52, RBM5, RNF10, ROM1, RSAD1, RUNX1T1, S100A8, S100P, SALL4, SCRG1, SDHA, SEMA4G, SERPINI1, SEZ6L, SGCE, SHC3, SHCBP1, SIX1, SLC16A3, SLC1A6, SNX4, SOX15, SPARCL1, SPATA20, SPOCK3, SPTBN4, SRD5A1, SRF, ST18, ST8SIA5, STAG3, STAT1, STAT4, STMN2, STMN4, SUCLG1, SYNGR1, TAGLN3, TBR1, TFAP2C, TGFBI, THRB, TIAM1, TJP1, TK1, TNFAIP1, TNFAIP3, TNFRSF11B, TNFRSF8, TNFRSF9, TNNI2, TP53, TP73, TPST2, TRIM17, TRIP13, TROAP, TRPC4, TRPS1, TSPAN31, TYMS, UGCG, USP5, VWF, WASHC5, WIF1, XAB2, ZKSCAN8, ZSCAN32
